Paper: PMC11771214
Gene lists read by software from the paper's tables and supplementary files (Rummagene). Names were converted to human gene symbols, whatever the organism studied; row order is not kept.

Column: NIHMS2042813-supplement-Supplemental_Results.xlsx-Top_priority-gene
Genes (99): SEPSECS, STUB1, SLC6A8, DNAI1, MYMK, COQ2, RS1, CXCL16, GJB6, TMX2, WDR73, SCO2, STRC, BBS5, SURF1, ACO2, NSUN2, PYROXD1, MCCC1, CCDC8, GDAP2, VWA1, NUP107, ARL6, PROM1, IQCB1, CLDN16, NCF4, ALKBH6, NANS, PIGG, SMPD4, COA7, SCNN1A, CTSD, NEK9, MICOS13, PRAF2, ZC4H2, FTL, RAB18, ASPH, PIK3C2A, LRRC56, MFSD2A, TSEN54, SLC25A22, CKMT1B, CNPY3, SLC25A1, THOC6, HPS1, RFT1, SLC26A3, BRF1, SLC2A2, TG, HSD3B7, GPD1, IKBKB, KCNV2, FERRY3, TBCK, GCK, WARS2, CNGB1, P3H3, SLC18A2, ACTN3, CACNA2D4, TPP1, SLC25A4, DRAM2, SPAG1, FLVCR2, SLC17A5, ECM1, HPS3, TACO1, AIRE, TNFRSF4, RDH5, PUS3, NIN, NARS2, NEU1, BUB1B, SAR1B, PDE6G, TCAP, TP53RK, TH, HINT1, PCDH12, PDE6H, HPDL, TNFRSF11B, CTSC, COASY

Column: NIHMS2042813-supplement-Supplemental_Results.xlsx-Middle_priority-gene
Genes (214): COL4A5, USH2A, ALDH18A1, NARS1, INS, OGDH, UFC1, CEP78, MOCOS, SLC12A2, DYNLT2B, GCK, KY, FOLR1, FKBP14, POLR3H, HESX1, PROC, G6PC3, CPLANE1, GLUL, KERA, POMT1, LSS, IFITM10, RSPO1, AFG3L2, COQ4, TFG, SQSTM1, TPO, HIBCH, MMADHC, RNASET2, ALS2, SELENON, UGDH, ABAT, DHX37, SELENOI, DNMT3B, ALOX12B, PEX13, ABCC6, RAPSN, ACTN3, CNTNAP1, TOE1, CCDC22, COL6A3, TMC1, NARS2, SLC26A5, NEMF, LHFPL5, MTPAP, HSD17B10, SETX, KCTD7, AP3D1, ALKBH6, LAMB1, PDXK, PIGM, P3H1, LDLR, PYGB, KCNJ1, VPS13A, DNAAF1, RAB18, SDR9C7, CC2D1A, TIMMDC1, CTSC, BLTP1, RPE65, DPM1, CPLX1, COQ5, DNASE1L1, TSPAN7, CHKB, VPS11, DOK7, GTPBP2, SHMT2, ZNHIT3, ISCU, TNNI3, VPS53, FRRS1L, MRPL12, ANO5, ECHS1, CFAP53, CIBAR1, GCH1, WDR73, STEEP1, RBP3, SLC9A1, FA2H, SPTA1, ACTL6B, CABP2, GNB5, CD40LG, MARS2, ALG1, CYP24A1, NDUFS4, SLC5A2, CARMIL2, SPRTN, SDHA, SZT2, RRM2B, TULP1, BOLA3, AVIL, SLC25A19, PPIB, CYP4F22, FTSJ1, CLRN2, RDH5, NUP85, GZF1, PLVAP, STAMBP, GOSR2, IFT172, HOXC13, DIAPH1, PDE6C, AGXT, RLBP1, WFS1, ALG3, TRPV6, BRF1, TMX2, TECPR2, CACNA1B, IVD, LCA5, PSAT1, FGF23, TBCD, LMAN1, NPHS2, AIFM1, MECP2, PARS2, SLITRK6, PROM1, SLC13A5, B4GALT1, DGAT1, HMGN2, GUCY2D, ECM1, PNPLA6, ALG12, TAF2, SEPSECS, TATDN2, LRPPRC, GTPBP3, NPHP3, UBR1, PGAP1, ZNF142, BBS4, KCNV2, PRUNE1, CNPY3, ABCA2, USH1G, PLPBP, HEXB, SLC26A3, PUS7, TBC1D24, ROR2, F5, HTT, CTSD, DNAAF5, MYO3A, VAC14, ALDH1A3, LINS1, MTHFS, BBS12, SUCLG1, PIGU, WDR45B, SLC52A3, ANKLE2, SLC30A10, OCA2, SLC25A15, TOP3A, HPDL, PRDX1, GRIN2C, SLC18A2, COQ8B, AMPD1, MAGT1, TG, VARS1

Column: NIHMS2042813-supplement-Supplemental_Results.xlsx-Low_Priority-gene
Genes (68): PFN1, CHP1, GALC, SEPSECS, ADK, RPL36AL, TSEN2, PYURF, RLIM, P3H2, SUFU, HYCC1, ZDHHC9, AICDA, FHL1, UBA5, PTPRN, CHST3, LONP1, TMTC3, IGF1, ALPK3, PAX7, DPM1, TBCK, SETX, SLC16A2, IL21, SPR, HLCS, RRM2B, ITPA, CCDC88A, ATR, UNC119, SOX18, UBQLN2, CLASP1, NUS1, TBC1D20, GP6, ARMC9, DPM2, PTS, SHROOM4, MED25, PTCD3, RINT1, PSMB4, ACER3, GATB, CLDN14, NUP62, NDUFAF3, KDM5C, PYCR2, LARP7, MAB21L1, TECRL, NONO, PATL2, CNNM4, OGDH, PLPBP, INTS8, NACC1, DTNBP1, OCLN

Column: NIHMS2042813-supplement-Supplemental_Results.xlsx-Excluded-gene
Genes (135): SCO2, SLC26A1, PKIG, INTS1, MTRR, OAT, PINK1, NUP214, BAIAP2L2, VARS1, NDUFAF2, LARS2, METTL5, ABCD1, MED12, ATP7A, METTL23, PRMT7, COQ8A, AGXT, TMTC3, GPIHBP1, FTO, TPK1, CDK10, DNAJC9, MYBPC3, RBCK1, TAF2, HMGCL, ETHE1, LCA5, ABCB4, TRAPPC6B, MMP21, NOP56, CASQ2, PMPCB, HNRNPH2, ARFGEF2, BRWD3, SLC16A1, DHCR7, CIB2, MRPL3, MFN2, VWA1, LAGE3, NDUFS4, LARP7, ADA2, APOF, PAH, NDUFA11, ACY1, BCS1L, QARS1, TTI2, LRP4, COL4A3, TBC1D16, RAB27A, GFM2, KIF14, NGLY1, SHROOM4, AHR, COX14, STT3A, PCCB, UBE3B, AICDA, DES, MYO3A, ACAD8, KIF7, C1QA, ALG9, HACE1, MYORG, CSF3R, EVC, TAF13, DDX3X, RNF168, MID2, PLEKHH1, BCORL1, COL1A2, PISD, TMX2, MBOAT7, COG4, ATP2B3, LIPA, COL6A2, LY6G6C, OSGEP, PYGM, PDHA1, ALG6, ST3GAL5, RALGAPA1, TMED1, SH3PXD2B, NDUFAF3, ALG8, GOT2, ZBTB12, CAD, TRAPPC12, NEK2, STUB1, ZNF335, UGP2, SLC45A1, ACAD9, ZBTB5, GJB2, TBC1D20, WNT1, MFSD2A, VWA3B, EGFR, PHGDH, CACNA1B, NR0B2, PHYH, DLD, PDHB, MED17, PIGB, KCNMA1, COG6, CD40LG
